Paper: PMC11847303
Source: Rummagene, which extracts columns of genes from supplementary tables. Genes are given as human symbols even where the study used another organism, and not in the table's order.

Column: mmc1.docx-0-Upregulated_genes
Genes (348): ABAT ABCA1 ABCC2 ABCC4 ABCG1 ABHD17C ABHD18 ACADSB ACER3 ACO1 ACSL1 ACTG2 ADA2 ADD3 AGO4 AGR2 AHCYL2 AICDA AIM2 AKAP9 ALG13 ALG14 ALOX5 ANGEL2 ANK3 ANKLE2 ANKRD7 ARHGAP26 ARHGAP5 ARHGEF19 ARHGEF3 ARRDC1 AZI2 B4GALT6 BACH2 BAZ2B BCDIN3D BEX3 BLOC1S6 BMPR2 BSDC1 BST2 BTK BTNL9 C12orf76 C16orf54 C20orf202 CA13 CACNA1A CAPRIN2 CARD16 CARD6 CARF CARMIL1 CASP1 CAVIN2 CBLL1 CCDC186 CCDC191 CCDC74A CCDC74B CCDC9B CCNJ CCPG1 CCT6B CD40 CD70 CD99L2 CDHR3 CDIP1 CDK19 CFAP36 CHPT1 CHST2 CIPC CLEC16A CLIP1 CMTM3 CMTR2 CNR1 CORO1C CPLANE1 CRCP CREB1 CRTC3 CRYM CSPP1 CTNNA1 CTSO CTTNBP2NL CYBB CYP1A1 CYP39A1 CYS1 CYTH3 DCLRE1C DENND4C DGKE DLG2 DLGAP4 DMXL2 DNAJC28 DNMBP DPYD DSTN ECI2 EFS ERAP1 ETFRF1 EVI5L FADS3 FAM219B FAM241A FANCM FCGBP FGD6 FGGY FICD FNIP2 FXYD7 FZD3 FZD4 FZD6 GAB3 GABBR1 GAL3ST4 GALC GANAB GATD1 GFI1B GIN1 GLIPR2 GLRX GNB4 GNPTAB GPATCH8 GPM6A GPR153 GRAMD1C GRIP1 H1-10 H1-2 H1-3 H2AC15 H2AC21 HACD4 HAPSTR1 HEPACAM2 HES6 HIP1R HIVEP2 HOOK3 HSDL1 HSH2D HTR2B HYCC1 ID2 IFI16 IFI27 IFI44 IFI44L IFIT1 IFIT2 IFIT3 IFT88 IL11RA IL6ST INPP5F ITGA4 ITPR1 KAT6B KCNN3 KIF1B KIF21A KIF3C KLHL14 KLHL21 LACC1 LAMC1 LGALS14 LGALS3BP LGR4 LHFPL2 LRIG1 LRRC32 LRRK2 MAB21L1 MAP10 MAP4K3 MBNL2 MED23 MOB3C MPC1 MPDU1 MRTFB MS4A12 MSH4 MT1B MT1F MXD1 MYLIP MYSM1 N4BP2 NATD1 NBEA NBR1 NCOA3 NDRG4 NINJ2 NME5 NME7 NOL4L NOTCH2 NRN1 OASL OR13A1 OTUD1 P4HA2 PAIP2B PALLD PARG PCCA PDE4B PDGFD PDZRN4 PHF2 PHYH PLCL2 PLCXD2 PLGLB2 PMS2 POLI PPARA PPP1R12B PRKAR2B PRKCI PTGER4 PTGS1 PURA PXN PYGB PYGO1 QPCT QRSL1 RAB26 RABL2B RALB RAPGEF2 RASSF1 RASSF6 RCAN2 RCBTB1 RCOR2 RETREG3 RGS20 RHEX RIMS3 RNASET2 RNF141 RPS6KA5 RPS6KC1 RREB1 RSAD2 RSPH3 RUFY3 S100A10 S100A13 SAMD9 SATB1 SBF2 SCARB2 SEC16A SEC24D SERPINB6 SESN1 SGK3 SHANK2 SHB SHFL SIAE SIX4 SLC1A1 SLC2A11 SLC2A6 SLC38A10 SLC4A10 SNN SOCS1 SOX9 SPA17 SPMIP4 SRGN SSBP3 SSUH2 STK38L STX17 STXBP1 SUSD1 TBKBP1 TCEAL3 TCEAL6 TDO2 TGIF1 THAP2 TIGD2 TLR4 TMEM163 TMEM17 TMEM187 TNNT1 TP53INP1 TPMT TRAIP TRIM22 TRIM36 TSC1 TSC22D1 TSHZ1 TSPAN13 TSPAN14 TSPAN17 TSPYL4 TST TXNIP UBL3 USF1 UTRN VPREB3 VPS54 WBP4 WDR5B XAF1 YLPM1 YOD1 YPEL2 ZBTB34 ZC3H12B ZC3H6 ZHX1 ZNF181 ZNF197 ZNF217 ZNF280C ZNF287 ZNF521 ZNF674 ZNF805 ZNF808

Column: mmc1.docx-0-Downregulated_genes
Genes (204): ACP3 ACP4 AGO2 AKIP1 ALOX12 AMACR AP2A1 APCDD1 ARHGEF39 ARSL ASPN B4GALT5 BAG3 BCAR1 BCL2A1 BIN2 BMP1 BOLA3 C1QTNF12 CALHM6 CAMK1D CCNE1 CD72 CD83 CD9 CDC45 CENPN CENPP CHAC1 CHRD CIB3 CIC CLDN17 CLDN23 CLPB CORO6 COXFA4L2 CREB3L2 CXXC5 CXorf65 CYP3A7 DAPK2 DCUN1D3 DHODH DHRS11 DIXDC1 DNAI1 DNAJB1 DRC5 EIF4EBP1 EMP3 ENO3 EXOSC4 FAH FCGR2B FCRL3 FCRL5 FHOD1 FILIP1L FLT3LG FRMD8 G6PC1 GADD45B GALE GFER GLA GNG11 GPAT2 GPER1 GPT2 H2BC15 HILPDA HIVEP3 HK1 HOXB4 HOXC5 HSPA1A HSPA6 HSPB1 HYAL2 ICAM1 IFNGR1 IFTAP IGFLR1 IL10 IL17RB IL21R INPP5J JAK3 KLF16 KLHL4 KMO KRT6C KRTAP10-11 L3MBTL4 LACTB LARGE1 LGALS2 LGALS3 LPCAT4 LSR LTA LYZ MAML3 MAP2K5 MAP2K6 MARK4 MESP1 MEST MMP7 MNS1 MSRB2 MYO1C NCLN NDST1 NDUFAF2 NFKB2 NKX1-2 NLN NLRP7 NR2F1 NUMBL NUTM2F OPTN ORC1 OSR2 P4HA1 PAPPA PARP15 PATE1 PDGFRB PDIA5 PDPN PEX3 PHACTR1 PHACTR2 PHLDA1 PHRF1 PIGL PIK3C2B PLCXD1 PLOD1 PLPPR3 PLTP PPP1R15A PPP1R1A PRAP1 PRXL2B PTPA RAC3 RASL10B RDM1 RELT RFT1 RHEBL1 RHPN2 RIMS1 RIPOR1 SAMD8 SERP2 SLA SLC24A4 SLC25A15 SLC25A19 SLC25A4 SLC27A5 SLC2A5 SLC2A8 SLC43A3 SMO SNX8 SOCS6 SPARCL1 SPNS3 SPOCK1 SPP1 SSPN ST3GAL1 TANGO6 TG TGM2 THEM6 THRSP TNFRSF10D TNFRSF25 TPGS1 TREM1 TREML2 TRMT44 TRPV5 TTC24 UNC13B UPP1 VCX2 VEGFD WDR62 WNT5B XBP1 YIF1B ZNF510 ZNF689 ZNF780A ZNRD2 ZSCAN30

Column: mmc1.docx-1-Independent_variable
Genes (9): ECI2 FGGY GNB4 HSPA1A KLHL14 ORC1 RALB SBF2 YPEL2

Column: mmc1.docx-1-Dependent_variable
Genes (10): ABAT ECI2 FGGY GNB4 HSPA1A KLHL14 ORC1 RALB SBF2 YPEL2
